Paper: PMC12574884
Gene lists read by software from the paper's tables and supplementary files (Rummagene). Names were converted to human gene symbols, whatever the organism studied; row order is not kept.

Column: pone.0335726.s001.xlsx-Sup_T1_GSEA_Leading_Edge_Genes-GSEA_Analysis_of_ZIKV-infected_USP7_global_proteome
Genes (58): SEC31A, PSME2, PDIA3, SEC13, UBA3, RNF14, CTSS, UBA5, HERC4, PIK3C3, PSMD1, TRIM21, SEC61A1, UBE2G1, CUL3, PSMD7, RNF213, PSMD5, UBA6, UBE2Z, PIK3R4, PSMB5, LRSAM1, NPEPPS, PSMB7, ITCH, PSME3, SEC24A, ANAPC1, DCAF1, UBE3A, TRIM32, CANX, PSMD13, LMO7, ERAP1, LTN1, UBE2N, HUWE1, SEC24B, SAR1B, BLMH, CDC23, PSMC6, PSMA2, PSMC3, UBE2L6, ITGAV, UBR4, SEC61G, UBE2L3, TAP2, PSMB3, SEC22B, CUL2, RNF138, LNPEP, PSMB1

Column: pone.0335726.s001.xlsx-Sup_T1_GSEA_Leading_Edge_Genes-Unnamed_2
Genes (89): NCK1, RNF213, PSMC6, PIK3R4, PDPK1, RAP1A, ITGB1, UBE2G1, PIK3C3, TUBB6, CANX, ENAH, UBE2L6, PSME2, PSMD7, TRIM21, PDIA3, PSMB1, UBA6, ANAPC1, MTOR, BLMH, SEC22B, DNM2, NFKB1, LRSAM1, MLST8, LMO7, UBA5, KIF5B, PSME3, SEC24A, SAR1B, PSMD5, PSMB7, PSMA2, SEC61A1, TAP2, ITGAV, TUBB4B, TUBB8, CTSD, DCTN2, LTN1, PPP2R1A, SEC61G, CDC23, RNF138, PLCG1, UBA3, PSMB3, HERC4, UBR4, AP1B1, PSMD13, ERAP1, PSMB5, TRIM32, UBE3A, HUWE1, UBE2L3, AP2A1, NPEPPS, LNPEP, TUBA1A, TUBB3, SEC24B, DCTN1, DYNC1LI2, PSMC3, CUL2, SEC13, KIF2A, CENPE, KIF23, UBE2N, TUBB2A, ITCH, DCAF1, UBE2Z, PSMD1, AKT1, DYNC1LI1, RNF14, CUL3, IFI30, AP2S1, CTSS, SEC31A

Column: pone.0335726.s001.xlsx-Sup_T1_GSEA_Leading_Edge_Genes-Unnamed_4
Genes (88): MAPK14, GPI, UBE2L6, MYO9B, COMMD3, POLR1C, ANO6, PSMA2, ABI2, NCK1, RAB14, ATP6V1B2, IQGAP1, ACLY, ABL1, ACAA1, B4GALT1, DYNC1LI1, MAN2B1, KCMF1, TOMM70, GHDC, PYGL, PSMB7, FADD, HEXB, DHX36, POLR2L, VCL, MAGT1, RAB10, PLCG1, POLR3D, PIK3R4, ALAD, HUWE1, ITCH, ATP6V0D1, CAPN1, XRCC5, N4BP1, CYB5R3, PSME2, PGM2, PSMC6, MVP, TBK1, DNAJC13, PSMD13, RIPK1, ARPC2, MAPK1, PSMB5, NFKB1, RAP1A, UBR4, NCKAP1, POLR3C, PDPK1, TKFC, CSNK2B, COMMD9, CMTM6, PSMD5, VPS35L, PYGB, OPTN, DNM2, PIK3C3, DNAJC3, PSMD7, POLR2K, PSMD1, UBA3, ARMC8, TUBB4B, POLR3A, PSMB1, CTSS, MYH9, IRF3, ITGAV, PTK2, FTH1, ATP6V1H, TRIM32, PPP2R1A, GALNS

Column: pone.0335726.s001.xlsx-Sup_T1_GSEA_Leading_Edge_Genes-GSEA_Analysis_of_ZIKV-positive_GBM_RNA-Seq
Genes (152): CHUK, KLHL21, LTN1, ASB12, FBXL5, RNF138, UBE2D3, PJA2, LY96, PSMA7, ELOB, CUL2, SMURF2, UBE2G1, S100A8, MEX3C, BTBD1, UBE2N, RPS27A, FBXL3, SIAH1, CDC27, UBE2B, CDC23, SEC23A, TLR2, BCAP31, ASB11, ANAPC13, CANX, UBE2J2, WWP1, GAN, SEC61B, ASB7, FBXL4, FGA, UBE2D1, KBTBD13, FBXW7, FBXW11, UBE2K, CUL5, NCF2, CTSL, FBXO22, SAR1B, PSMC2, ASB5, RNF114, ITCH, FBXL20, RNF14, RNF6, TRIM50, MKRN1, TRIM32, PSMD8, ELOC, PSMB2, CDC26, SEC31A, FBXO40, PSMA8, STX4, RNF25, UBE2D2, PSME3, PSMC1, ASB10, KLHL20, VAMP3, CDC34, UBB, HSPA5, RNF111, TRIM36, UBE2E1, PSMC3, FBXO4, PSMA3, RCHY1, NEDD4, UBA6, SEC24A, RNF41, SEC24D, UBE2Q2, SIAH2, UBE2W, PSME4, PSMD13, FBXO32, FBXO7, UBE2F, HERC5, UBA52, CBLB, TLR4, TRIM4, PRKN, UBR2, PSMA1, SMURF1, SH3RF1, KLHL5, KBTBD6, PSMD6, UFL1, UBOX5, UBC, PSMA6, ASB17, CUL3, FBXO30, ASB3, UBE3C, PSMD14, MYLIP, FBXW9, RNF130, UBA3, PSMC4, CBLL2, ITGAV, RNF34, LNPEP, TPP2, UBE2Z, S100A1, UBE2M, ATG14, FBXL12, KLHL11, RLIM, PSMD7, PSMB6, RNF7, KLHL2, KLHL13, TRIM11, RNF19A, KBTBD8, ZNRF2, FBXO21, RNF126, UBE2J1, BTBD6, CTSS, ASB2, PSMB1, SEC13

Column: pone.0335726.s001.xlsx-Sup_T1_GSEA_Leading_Edge_Genes-Unnamed_9
Genes (48): UBE2N, PAK2, PSMD14, PSMD7, NCK1, PTEN, TRAF6, PSMC2, PSME4, NFKBIA, PSMB2, CHUK, PSMD6, FBXW11, PSMC1, RELA, PSMD13, PTPN22, BCL10, PSMA7, PSMB6, RPS27A, CARD11, PSMB1, PSME3, RIPK2, PIK3CB, UBB, PSMB3, PIK3CA, UBE2D2, PSMA6, UBE2D1, PSMA3, PSMC4, LCK, NFKB1, GRAP2, PSMC3, UBA52, VASP, PLCG2, UBC, PIK3R1, PSMA1, PSMA8, PSMD8, CDC34

Column: pone.0335726.s001.xlsx-Sup_T1_GSEA_Leading_Edge_Genes-Unnamed_11
Genes (238): NPC2, MME, PSMA5, RAB27A, GSTP1, CMTM6, CDC50A, RAP1B, CXCR2, TOM1, APRT, GM2A, S100P, CD47, PSMD13, MANBA, MOSPD2, FCGR2A, LRG1, GOLGA7, ANO6, IST1, C3, MAGT1, ORM1, PSAP, ACTR2, LRRC7, SVIP, PLAUR, FGR, COPB1, RHOG, TARM1, DYNLL1, DYNC1LI1, NCKAP1L, PRDX4, CYFIP1, TMEM179B, PTPRC, ALOX5, QPCT, COTL1, GYG1, HSP90AB1, EEF1A1, SERPINB1, CPNE1, S100A7, RAC1, HVCN1, LTA4H, NFKB1, ACTR1B, PSMD14, TCN1, ILF2, AGA, MAPK14, TYROBP, CRISPLD2, ORM2, RETN, GLA, ITGAM, ANXA2, KCMF1, CD59, ATP6V1D, MGST1, CR1, PA2G4, CAND1, CD63, TLR2, FTH1, LYZ, PECAM1, PAFAH1B2, LAMP2, TNFRSF1B, PLD1, HMOX2, FRK, AHSG, PSMC2, CAP1, FCAR, AOC1, PGAM1, S100A11, ATP6AP2, DNAJC3, PKM, LCN2, PSMC3, VNN1, DERA, ARG1, CSNK2B, CD33, CAB39, PIGR, FTL, CAT, CLEC4C, ALDOA, PSMD2, SURF4, PRSS3, CD55, GCA, CTSS, ATP11B, RNASE2, C3AR1, MAPK1, CFP, GLIPR1, CYBB, CAMP, CREG1, RAP1A, STK10, SCAMP1, A1BG, HSPA1B, CPPED1, FUCA1, PSEN1, CTSD, DSG1, AGL, DDX3X, HEXB, VAT1, ERP44, COMMD9, SLC2A3, OSCAR, SRP14, GSN, PSMD7, DNAJC13, MS4A3, FLG2, CCT8, SIGLEC5, ADAM10, IGF2R, ATP8B4, PSMB1, AZU1, ADGRE5, CTSH, FAF2, HEBP2, IRAG2, CLEC4D, ALDOC, HRNR, NRAS, CTSB, XRCC5, ADGRE3, DEFA4, PGM2, NEU1, CD53, LAMTOR3, PSMD12, RNASE3, STBD1, CD44, ASAH1, STOM, C5AR1, ARMC8, CYBA, ADAM8, RAB5C, S100A8, GNS, CD300A, ATG7, RAB18, OSTF1, PNP, RAP2B, YPEL5, RAB10, CD14, SERPINA1, PSMD6, HSPA8, RAB6A, OLR1, IQGAP1, RHOA, BRI3, NFAM1, CSTB, SNAP23, ENPP4, FABP5, XRCC6, CDK13, MMP8, FPR1, GDI2, SLC15A4, EEF2, MGAM, ITGAV, RAB44, PYGL, SIGLEC14, APAF1, PADI2, B4GALT1, RAB14, FCER1G, CLEC5A, SDCBP, CPNE3, MCEMP1, TMBIM1, VAPA, RAP2C, VPS35L, FPR2, CALML5, CCT2, ITGB2, RAB7A, HBB, SLC2A5

Column: pone.0335726.s001.xlsx-Sup_T1_GSEA_Leading_Edge_Genes-Unnamed_13
Genes (69): NFATC1, NFKB2, TAB3, PSMD12, CLEC4A, PPP3CA, PSMB4, PSMB3, CLEC4D, FBXW11, PSMC4, UBE2D2, BCL10, PSMA6, PSMC1, PSMD6, PSME3, UBB, PSMD14, UBE2M, CDC34, CASP8, RPS6KA5, MUC6, NFATC2, MUCL1, RELA, ICAM3, CALM1, PAK2, NFKBIA, NRAS, PPP3R1, UBE2D1, PSMA8, PSMD5, MUC12, UBA52, PSMB6, PSMA7, PSMB2, PSMA1, RPS27A, CLEC4C, PSMB1, PPP3CB, PSMA3, SRC, CARD11, SYK, PSME4, CHUK, NFKB1, FCER1G, MAP3K7, PSMC3, RELB, UBA3, NFATC3, PSMD8, TRAF6, PSMD2, PSMD13, UBC, CLEC10A, PSMD7, UBE2N, PSMC2, PLCG2

Column: pone.0335726.s001.xlsx-Sup_T1_GSEA_Leading_Edge_Genes-Unnamed_15
Genes (78): PPP2R1B, RIPK1, PELI3, MAP3K1, CREB1, MAP2K1, IRAK2, MAPK14, RPS6KA5, OPTN, GSDME, PELI1, TICAM1, PPP2CA, ELK1, NFKB1, FGA, LY96, RPS6KA3, BIRC3, MAPKAPK2, RPS6KA1, TRAF6, SFTPD, APOB, N4BP1, MAPK1, TIFA, UBA52, NFKB2, ATF1, ATF2, TNIP2, CTSL, FADD, UBE2D3, NFKBIB, UBB, UBC, MEF2C, TLR2, DUSP7, MAP2K3, DUSP4, TBK1, PTPN4, S100A8, MEF2A, MAPK8, PLCG2, CTSS, FBXW11, SLC15A4, RPS27A, TLR5, TAB3, NFKBIA, TRAF3, VRK3, UBE2D2, TLR7, PELI2, CTSK, TLR4, CD180, NKIRAS1, S100A1, TLR10, RELA, MAP3K8, RIPK2, DUSP3, UBE2N, CHUK, BIRC2, UBE2D1, TANK, IKBIP

Column: pone.0335726.s001.xlsx-Sup_T1_GSEA_Leading_Edge_Genes-Unnamed_17
Genes (22): RAC1, SIGLEC14, PIK3R1, LAT, BTK, B2M, CLEC5A, TREM2, CD300LB, KIR2DS4, KLRD1, SIRPB1, PIK3CA, SIGLEC15, PLCG2, TREM1, TYROBP, SYK, LCK, GRAP2, PIK3CB, NRAS

Column: pone.0335726.s001.xlsx-Sup_T1_GSEA_Leading_Edge_Genes-Unnamed_19
Genes (35): NFKB1, FADD, TRAF3, ATG5, DHX58, RPS27A, NFKBIA, MAP3K1, NFKBIB, NFKB2, UBB, UBE2K, PCBP2, ITCH, IFNB1, HERC5, TANK, RIPK1, TAX1BP1, UBE2D2, UBE2D3, UBC, SIKE1, NKIRAS1, IFNA5, UBE2D1, TNFAIP3, RELA, IFIH1, RNF125, TRIM4, IFNA21, CYLD, UBA52, TBK1

Column: pone.0335726.s001.xlsx-Sup_T1_GSEA_Leading_Edge_Genes-Unnamed_21
Genes (26): PPP2R5A, CD274, GRAP2, PDCD1LG2, PAK2, YES1, RAC1, MAP3K8, PIK3R3, CD28, LCK, ICOS, RICTOR, VAV1, MAPKAP1, SRC, PIK3R1, ICOSLG, PPP2CA, PPP2R5E, CD86, CDC42, BTLA, PPP2R1B, TRIB3, PIK3CA
